Paper: PMC4167409
Gene lists read by software from the paper's tables and supplementary files (Rummagene). Names were converted to human gene symbols, whatever the organism studied; row order is not kept.

Column: v1.xml-Table_2-Gene
Genes (8): AKR1C1, AKR1C2, AKR1C3, HSD17B2, HSD17B3, HSD17B4, HSD17B6, HSD3B1
